Gene lists read by software from the paper's tables and supplementary files (Rummagene). Names were converted to human gene symbols, whatever the organism studied; row order is not kept.

Genes (8): ANGPT1, GAPDH, HGF, IGF1, IL6, PECAM1, TIMP1, VEGFA
Column: mmc1.docx-0-Target_gene
Caption: Multimedia component 1

Paper: PMC8671819
